Paper: PMC7681205
Source: Rummagene, which extracts columns of genes from supplementary tables. Genes are given as human symbols even where the study used another organism, and not in the table's order.

Column: ol-21-01-12284.nxml--Target
Caption: the TFs associated with the regulation of miR-497 expression in cancer are shown in **Table IV**  Transcription factors associated with the regulation of miR-497 expression in cancerYAP1NF-κB (IKKβ)SlugHIF-1αSMAD3SMAD7E2F3PAX2PBX3SOX5TwistSALL4miR-497
Genes (8): SMAD3, PAX2, PBX3, SALL4, YAP1, SOX5, E2F3, SMAD7
